Paper: PMC7161260
Source: Rummagene, which extracts columns of genes from supplementary tables. Genes are given as human symbols even where the study used another organism, and not in the table's order.

Column: 12935_2020_Article_1188.nxml--Variable
Caption: for CRC cells, we studied the association between TNC and the hallmark CSC genes CD1**3**  The association between protein expression of TNC and cancer stem cell makers in colorectal cancerCD133NegativePositiveCD44LSD1SOX2SOX9
Genes (5): SOX9, KDM1A, PROM1, SOX2, CD44
